Source: Rummagene, which extracts columns of genes from supplementary tables. Genes are given as human symbols even where the study used another organism, and not in the table's order.

Genes (1804): APOBEC3G, DIAPH3, KIF26B, FAT3, DOCK2, MALT1, OIP5, H2AC21, SPINK5, ISYNA1, SAMD1, PTPRG, GAL3ST4, FOXH1, EMX1, CRB2, TOMM22, TSPAN13, GSTO1, AURKB, TMEM254, UCP2, HLA-DPB1, ARC, UGT3A2, TNIK, ARHGEF39, HMGN3, KCNA6, CTNNBL1, KLF10, GPR37, GLUL, EHD3, TENM3, RAB3B, CENPU, BCORL1, PTH2, IFITM3, CDC25B, CNTNAP5, TRIM17, PRX, MARK4, ADRB2, BCL2L12, CALHM2, GPR19, ST6GAL1, ARHGAP40, HROB, SLC2A13, OR52N5, FANCG, ZNF850, SUV39H1, RPL18, AURKA, PPP1R35, TOX2, FLI1, BAIAP3, TBCCD1, CNTROB, DTX3, TBXA2R, KIF7, RPL3, CA2, ZNF451, ILF2, SLC50A1, RAD21, SMAD6, TUBB2B, LDB2, KLF4, LSM2, EPHB6, CNTNAP1, TVP23A, KIF13A, EMP3, BCL9, NGEF, ZNF124, RFWD3, PPM1M, GALNT14, GCA, PCDHB15, C1QTNF6, SPINK4, ROR2, C20orf203, RDH16, C1RL, PTPRJ, FIBCD1, RPH3A, TPD52L1, ZNF681, TNXB, KIF20B, L2HGDH, SCD, TACR1, AIF1L, EVC2, TMPO, SYNGAP1, USP44, APOC1, ITGA10, C14orf93, BMPR1A, ROBO2, CACNG6, CD300LG, SCARB1, SNCAIP, SOX5, TOPBP1, EPB41L5, EFHC2, ATP5PO, PIF1, RTN4RL1, NUCKS1, SSRP1, RPS13, PIMREG, BAMBI, LMTK3, ASIC4, H2AC12, EXO1, PHC1, MRPL11, AZU1, KIF11, ANPEP, PCSK4, MBOAT1, SOX6, SPINT1, ZNF714, RSPO4, AARS2, PAGR1, ZFPM1, MYCN, DDX25, SV2A, TSC22D3, TCF7L2, C1GALT1, GYPE, ADORA2A, GATA4, CEP128, KIF22, H4C6, ARMCX2, CKB, RUNX1T1, PRELID2, SNRPD1, BCR, PIANP, KCP, GALNT8, DDR1, BEX4, PSMC3IP, SELE, EME1, MCM4, TLCD2, RPL4, NPM3, PLEKHB1, SPN, PCLAF, CNOT1, H3C12, GGH, NOS3, GSE1, NPW, CDCA7, TUBD1, SCUBE3, H1-3, NUP205, RTKN2, RTTN, PPIH, NKD2, HEY2, RPS4X, ADAMTS4, CYP27C1, HDDC2, H3C10, LRFN5, MPLKIP, GPSM2, NRP2, STOM, FREM1, RACGAP1, RPH3AL, MS4A4A, PDE3B, ANP32B, VAMP8, MATN3, CRYM, ITGA7, ITGB2, OGDHL, ZNF675, THSD8, BCAR3, SPC25, LAPTM4B, SETD5, CCNF, CALN1, CEBPD, RAD51AP1, FUT8, BEND5, TAC3, ZNF813, BLMH, MSH6, ACKR5, UNC13C, ALDOC, RPL21, FAM110B, CSF1, ASF1B, NACAD, TRAF4, TIAM2, ENAH, NFATC1, CCDC14, GPC2, HSPA2, NEO1, RPS3, FSTL1, ANKS1A, PDGFRA, COL6A6, LRRN4, HIP1, IL21R, FXYD6, VCAN, SMOX, SMYD4, ACSS3, H2BC15, PCYT1B, RASA4B, NET1, DSCAM, COL26A1, PRICKLE2, MCM6, MRPL14, PLEKHA6, KCNH6, CENPE, NEK2, PACSIN3, SMC2, CDC7, MRPL45, ZC3HAV1, CD4, NDC1, TNNT1, ACTC1, PPP2R5D, CDK2, CCL3L3, EIF3L, IGFBP5, BTG2, ARHGAP11B, CDH11, PKMYT1, FAXDC2, ADGRF4, ELK3, RPS27, CCDC69, ELOVL6, TK1, TOP2A, COL1A2, CLDN6, CEP85, TNR, RPS16, ZNF331, SPSB4, TUB, SELPLG, TCIM, KIF18B, S100Z, PGGHG, FZD7, SPEG, CCNB2, CD226, RPL15, NLGN2, HLA-DQB1, CPED1, RPS27A, PCDH15, CD164L2, CACNG7, POLD1, SLC16A10, IMPA2, FBXL19, GRAP2, RASGEF1B, COL9A2, MCU, CXXC4, VANGL1, SARDH, C4B, SLCO2A1, SNRNP40, HMCN1, PHLPP1, NGFR, C21orf58, TPM2, SNRPD2, PRRT2, ZNF641, UNC119B, ADORA1, SOX12, MAGI3, SH3BP1, GPSM3, ARRB2, BCAS4, CPXM1, ETV6, SLC7A8, RBMX, CHTF18, VDAC1, ATP5F1C, PIK3C2A, PCSK9, APOBR, FOXC1, MRC1, PPP1R14A, P2RY1, H2AC20, PTPRS, INSRR, SOST, NUP37, FAT1, SPON1, FGF10, LRRC4B, FANCI, GJA5, COL5A2, ICAM5, MAGED4B, PDE4A, COL1A1, ADAMTS12, DCP2, MS4A3, EML4, RPL28, PLEKHA5, SALL1, TMEM185A, SELENOP, RHOB, DGKB, NXN, ORC1, PHGDH, MIS18A, ATP8B3, CDT1, SREBF1, TMEM220, GMPS, DERA, PRTG, SHF, SATB2, FAM162B, FLOT1, APEH, RPL7, FGF11, KLF1, ZC3H6, TAF9B, H2BC11, ACRBP, H4C4, PYGL, DRC3, DUSP7, TMEM74B, CD200, S100A4, LNP1, FBL, RRM1, NUP43, SINHCAF, PRDM16, LDHB, NCAM1, SLC2A14, STRA6, PAK4, DLG4, CHN1, TPCN1, IRF2BPL, ZBTB8B, DEPDC1, EPHB3, PAICS, FZD2, FANCD2, CASTOR1, ZMYND8, TEAD4, TMEM169, XRCC3, PSTPIP2, ABCB4, PGAM1, H3C15, TRAP1, REXO4, PLIN4, RAB8B, LRP5, EVA1B, FANCE, ANLN, RPS24, DPH5, EBI3, PCOLCE2, PTTG1, STK26, CCHCR1, BRIP1, ALPK2, OTX2, KIF23, CEMIP2, LRRC36, ZNF672, TRAIP, PRPF38A, SALL3, ARHGAP28, CD79B, PGA5, NDE1, CTBP2, TYRO3, RPL9, TENM4, NSD2, NAALAD2, RHOU, MMD, LIG1, CTNNA2, CEP44, ARL15, H3C4, ZNF430, SEMA3G, LPCAT3, ADAMTSL2, MCM5, SNX27, H3C1, ST8SIA6, TCF20, CELSR3, PELI2, MEIS1, ZNF678, BLM, H2BC7, TMEM200B, RPS25, MSX2, NAB1, SESN3, IGFBP4, ZNF462, ORAI1, ADORA2B, INS-IGF2, SYT7, RPS3A, LPAR2, RASL12, LIN28B, RTN2, MKS1, H2AC7, BUB1, PGA3, PABPC5, AMHR2, UBE2C, GNAL, COLEC12, CCT4, MTFP1, NIF3L1, SGCA, LONRF3, SLC19A3, FCN3, LIMD2, CSRP2, MAFB, RNF26, SEMA6A, GSTM1, CDCP2, NR1H3, ATP1B2, PLVAP, MTBP, COQ3, CABYR, TMEM125, SLC32A1, KLHL6, C18orf54, SYNE2, SLITRK6, CLSPN, CHEK1, TRIM58, RFC4, RCOR2, CCNG2, ITGA9, GREB1L, SMTNL1, DLGAP5, S1PR3, PRDM8, TYMS, OBSCN, ZC3H12B, SIGLEC9, MYLK3, ZNF853, USHBP1, KLF2, DOCK11, MRAP2, SRGAP1, ATRNL1, SLC7A3, DBF4B, SGO1, CFP, ACVR2B, POLR1E, MRPS31, TRAF2, PLEKHA4, H4C14, RPL36A-HNRNPH2, FAAP24, MYO1F, NR6A1, CARD11, HAPLN1, HJURP, RPL34, PRKCB, RUNX1, POU2F1, FUOM, SIX5, ALDH9A1, SFRP5, RAB31, ADGRB3, SUMO2, DOCK7, NEMP2, ARID2, CR1L, ADAMTS2, GRAMD4, RPS10-NUDT3, AVPR1A, LRRC4C, KCNJ8, CRYBA4, RASL10B, RPL11, TROAP, RNF157, RAP1GAP2, LEF1, PIK3R3, PINX1, SYNGR4, SEC23B, PLEKHA7, SULT1A3, CCDC34, EMID1, COL6A3, HVCN1, LY6G6C, CASZ1, MGAT3, L1TD1, CLEC1B, SERINC5, EPPK1, GRIK5, KLHL4, OLFML3, CDCA3, G2E3, ALDH6A1, RCOR1, MADD, SLC25A3, SLC39A8, PSD2, PIP4K2A, NCKAP1L, FBLN1, CDCA2, PXMP4, KNTC1, FAM20C, ACSF2, PRR11, RPA2, PABPC4L, NFAM1, DNAJB5, PLEKHG3, SAP25, PER2, MTURN, ABCA1, NYNRIN, H3C6, RHAG, KCNK17, SLC6A6, NAGA, WNT9B, AS3MT, GABRE, EFEMP2, RAD51B, RHOBTB3, DYRK2, ADSS1, ZNF415, ATAD2, PCED1B, ACP3, ARID3A, DSN1, ERBB2, EPHB4, IL13RA1, MEX3A, DTL, MRPL52, MYBL2, RPL26, PTPN6, SORD, MAP3K4, FADS2, AGO4, H2BC14, TENT5B, H2AC14, FOXA3, SLC29A2, ZNF589, ATAD5, SIPA1, SMAD7, H4C2, RAVER2, LSM4, NOS1AP, LURAP1, POLA2, ABI3, ALG1L2, KIAA1958, NOTCH2, CSPG4, CCDC3, LGALS9, RAD51, LITAF, H4C5, ZNF257, ROBO1, STIL, BIK, MYB, KCND1, LONRF1, ALAS2, MCM8, ULBP1, GREB1, BLACAT1, SMO, KRT8, JPH4, RPLP0, MPP3, CCDC134, GHDC, CDH24, PRKCG, CEP78, GEMIN6, H2BC17, SLC1A5, HMGN2, H3C8, MGME1, MEST, ERBB3, BIRC5, RPL24, WFDC2, GALM, COL6A1, CDKN3, KNL1, ARID3B, ERBB4, SEMA3A, NCAPD3, PKN3, CRABP2, TONSL, CHAF1A, MLEC, RCCD1, CENPW, GABBR1, DSG2, TPX2, SFRP1, TBX3, ART4, PLXDC2, ELOVL2, CA14, TMEM69, CDK1, CD44, LMCD1, GINS4, PFDN2, H4C9, TULP3, APOBEC3F, RPL5, CERS4, CGRRF1, H2AC16, DZIP1, CYGB, PASK, MAP3K1, GLI2, APOBEC3B, SORBS1, TFPI, DDIAS, HMGA1, FES, PARVG, INAVA, SNX25, CX3CR1, SEZ6L2, ZNF211, PLK1, CACNA2D2, SSBP3, BRCA2, SKA3, ZNF385C, PSRC1, KAT7, GATA5, EPB41L3, PTN, PTGDS, ADGRA2, SERHL2, CENPK, NRG1, KIF18A, BRSK1, AGBL5, RAB34, H2AC15, CKAP2, KIF24, CCDC8, PLTP, RARG, TXNDC16, CDKN2C, STK24, GPC6, HEPH, ZNF273, ERI1, PAN2, PWWP2B, DCAF15, POLE, VDAC2, RPS14, STEAP3, MYCBPAP, CLEC11A, ORC6, HAUS6, SMCO4, SC5D, H3C14, DZIP1L, TGFBI, IFITM1, PRC1, ZGRF1, PLK4, PBX4, LINGO1, RPL29, CBS, TBX20, VASN, H2BC9, HAAO, RPL41, CNTNAP2, CSRNP3, TACC3, MACROH2A2, PPP1CC, MDK, ORMDL3, P2RX4, KCNK6, NUDT21, SUFU, SCUBE1, BMPER, PLCB2, PROB1, ZIC2, H2AC13, CDC6, L1CAM, COL11A1, IQGAP2, H2BC5, SLC5A3, PAK3, H2BC12, BTK, TESK2, THY1, SMTNL2, UBASH3B, GCNT1, C12orf75, SEC14L2, ASPM, LRP4, CD24, EHHADH, IL17RC, GPRC5C, SP6, E2F1, CENPH, LIMS2, PCBP4, AFAP1L2, UXT, SIMC1, ZMYM3, SALL4, FAHD2A, PROCA1, ASAP3, FUT1, HINT2, VPS37D, ANKRD33B, SLC44A1, PPP1R10, MIS18BP1, MCF2L2, NKD1, CCDC141, MAGED4, PTMS, GATA6, MMS22L, SDK2, FBXO5, LAMC3, HPS3, NUF2, CD74, CENPV, HAS2, COL4A5, CBX5, H4C11, CNN1, MYOZ2, GNAI1, EPS15, EOLA1, POC1A, LTBP4, RHOG, GPHN, CCDC169-SOHLH2, IQSEC3, CDC25C, PLCB4, SLC2A4, ZNF732, MYOZ3, ADCY7, ARHGEF25, ART5, KIF20A, H3-3A, RASGEF1A, CACNG8, GINS2, ZNF519, BUB1B, COL3A1, MOB3B, IRX5, ELFN1, FAM234B, GP1BA, CFAP20DC, RASGRP2, ZNF518B, LRP2, ISM1, EFNA2, USP1, LTBP1, CDC42EP4, FBXO17, POLA1, MASP1, RNASE1, CARD10, RPL13A, ADGRL1, RCAN3, OXER1, OR52N1, MELTF, RECQL4, MYRF, ADAMTSL4, EBF4, CEP55, KIF14, HSPA12B, LYL1, CDC42BPG, ADRA2A, H3C7, TMEM88, ADRB3, H2AX, FGD1, FIGNL2, NLRC3, S100A13, ZNF765, CHAF1B, NIPSNAP1, IRF2BP2, AKR1C3, FAM222A, CCNI, HSD17B14, H3C13, SMAGP, ZNF560, DAB1, SGK1, CELSR1, PLCD1, RBP1, MCM10, H2AC4, CPAMD8, MMP23B, CENPM, PBK, RGS5, SNAI3, RCBTB2, CCDC18, CNTRL, SLC18A2, H1-2, PLCE1, TCF19, XKR5, CDC45, ADAMTS15, HMBOX1, BRME1, ZNF608, SASS6, TRPS1, TRAPPC6A, ATP5MC2, DIO3, ZNF286A, SKA1, RAPGEFL1, TTK, GPR83, RPL38, RPL18A, VWA1, H2AC17, KRT19, TNC, SAMSN1, TAL1, OPLAH, MDFI, MAPK6, LRRC3, WIPF3, SNRPA, CCDC183, ADAMTS13, EFS, STMN3, TMEM92, FGFBP3, LINGO2, ZCCHC3, COLEC10, ZNF761, PI16, PLEKHH2, SSC5D, SERPING1, ZNF483, PCNX1, MN1, C1QBP, IGSF3, ABCB7, PPIF, ESPL1, SLC25A5, PTPN13, H1-4, POLE2, LOXL3, IFI27, ROBO3, SMAD9, TF, GSTZ1, ZNF66, FXYD6-FXYD2, DACT3, INSYN2B, CSF3R, EIF2S3B, CENPF, GBGT1, CARHSP1, HLA-DRB1, NTS, DHFR, TEDC2, STX1B, HNRNPA1, CRK, GPATCH2L, HSPD1, TRO, CCNE1, KIF2C, CAPN12, PLSCR4, TM6SF2, GFPT2, APLNR, RFPL1, UNC5CL, SHMT1, NFATC4, LPL, FCER1G, CNTN4, FBN2, PRRX2, STK39, BEX1, MEIS3, PDLIM1, PLS1, TMTC2, FLRT3, RIMS3, PDE7A, GALNT17, BST2, NDC80, RNASEH2B, GJA3, MEIS2, AIF1, ZNF134, CDC20, MARCHF11, ZWILCH, SLCO4C1, STK33, XRCC2, RHOA, PRSS35, CCDC194, PRKCZ, HMCN2, CDKN1C, DEF6, NDRG2, DLL1, LFNG, PRKCQ, NFKBIA, KCNK5, TEK, KLF11, VRK1, CDC14B, NPR2, GPR137C, C17orf113, SRSF12, LPAR5, CCNB1IP1, PLD2, MTSS2, C5AR2, ECT2, F2RL2, MPIG6B, HAPLN3, WEE1, LSM6, SNX5, AUNIP, PARD6B, COTL1, PML, PLPPR5, IMMP1L, GPR20, HAND2, KIFC1, GJC1, MAD2L1, BRINP1, IGF2, RPL39L, CEP72, ZNF607, ZNF85, KPNA2, RPA1, ITLN2, BRCA1, GTF3C5, CENPP, CDK14, FOXRED2, HASPIN, H3-3B, IGLON5, ZNF496, KCNMB4, TRIM5, SBSPON, CLDN7, JAK3, PRSS16, PTGES, ADGRE2, SNRNP25, ARHGAP33, AKR1E2, NOVA1, SLC7A2, LRP11, PDE10A, FUT5, H4C15, CTSV, TXNIP, HUNK, SDR9C7, PHF20, COL4A6, VAV1, MARS2, TMEM8B, L3MBTL1, CDKL1, WDR76, FHL1, GPX7, FAM184A, CD53, GOLPH3, ZBTB39, NFXL1, FNDC11, LRRC75B, STAR, NCAPD2, H2BC13, ASB9, TMEM108, HABP4, NTRK3, ANP32A, PARD3, COL16A1, AVPR2, DEPDC1B, FBLN2, CCDC150, P3H2, AKT2, ID1, DNAJC9, SPOCK2, ECM1, MYOCD, CREB3L4, TRABD2B, ZNF217, PKP4, MYO3A, RASL10A, STAB2, HMMR, GFI1, GYPB, EGF, SHCBP1, SLC6A16, SRGAP2B, ADAMTS10, ADGRE5, MYO3B, KIF26A, DYRK4, ZNF726, ZAP70, MDGA1, ANK3, ZNF778, PGA4, CACHD1, H2AC11, AUTS2, SPOCK3, TNFRSF11A, QPRT, IGF2BP1, E2F8, FER, DPPA4, PHLDB3, ABCC4, AMOT, CCNB1, DLG5, RPL35A, TMBIM1, SIRAL2, DNMT3B, CIT, SERPINF1, SLC14A1, KCNG1, MPP2, RIPOR2, SOCS3, IQGAP3, CENPI, PARP1, UBQLNL, SYNPO, KNSTRN, DSC2, WFIKKN1, TEAD2, PKDCC, GNG8, PDE2A, LIN7A, TET1, LAMA1, MTMR11, YAP1, NXF3, VANGL2, POLQ, ZNF486, IMPDH2, VPS36, DSP, PDPN, RPL27A, RPS2, DENND4B, NKX2-5, SNAI1, CLIC6, ZNF623, ARHGAP9, SPAG5, MSI1, CXCL5, ADCY3, MAD2L2, CACNA1B, PRICKLE1, SLC2A3, PLXNC1, NCAPG2, LYPD6B, INCENP, SCG5, CLCNKA, RRM2, GPR176, ALG10B, WDR62, RPL35, GSDMB, SRC, SLC25A18, CTTNBP2, MPHOSPH9, TEAD3, PYCR1, ID3, ASTN2, THOC3, SSBP2, ZNF318, GTSE1, LIN28A, FANCB, KDM7A, DNASE2, RNFT2, ZWINT, KDM2B, ACOT11, ARHGAP19, H2AC8, GMPR, KCNT2, CENPO, PGLYRP4, NHSL2, IPO5, GSTCD, SERPINB9, ANKRD26, PCDH7, RAB33A, ERVH48-1, SLC2A9, CECR2, STRBP, CYP1B1, FAM20A, HOPX, EZH2, LSM11, ARL4D, RAB30, C2CD2, HELLS, CHSY1, MCHR1, FOXM1, CRYBB1, KLF8, FSBP, TICRR, CDCA8, UBL7, SEMA6D, LAG3, DNASE1, ERF, EFNB3, CHD4, HADH, MELK, FNBP1, NRG3, FGFR3, MPL, MAF, ITGA8, MAZ, TIMELESS, ACSS2, FRAS1, BARD1, SELP, IGDCC3, RMI2, GRM2, PTPRD, RPL27, SP5, HACD4, ZNF467, SCARA3, LMNB1, CHST3, LRRN2, PTH1R, ZNF90, LMNB2, MND1, CDC42EP1, FST, SPECC1, BMP4, ZCCHC24, H4C1, CRHBP, SCN5A, KIF15, LTK, RPL7A, CYB5R2, VIPR2, MRC2, SPINT2, H2BC18, H4C8, H2BC6, KL, CALM3, GCNT4, HOMER1, SULT1A4, CCDC136, RCC1, HS3ST3A1, PLIN3, FMOD, PLCXD1, P2RX1, MCM3, NHLH2, C9orf40, ECH1, COQ5, SYTL1, PRDX1, SATB1, CENPA, ADD2, TRIM6-TRIM34, NIT1, ERCC2, TRIM71, NAB2, CPS1, UBE2S, PRCP, H2BC21, H2BC4, C11orf21, NEFH, CDK5RAP2, HIF3A, SPC24, NAV2, ADAMTS1, MFNG, CAND2, LPIN2, RDX, GAD1, LIN9, ZMYM4, ACY1, MAP3K6, CORO1C, MVB12A, NYAP1, XIRP1, TRH, MCM2, RADIL, NUDT1, FGFR2, RPS7, CDCA4, EMCN, FHAD1, SNCA, SVEP1, TRIP13, ARMCX4, ZNF581, KDR, C8orf88, RFC3, GLCCI1, ESCO2, TRPV4, TRIM6, CORO2A, SOX7, KCNH7, ACP5, IL10RA, PLEKHG6, XPNPEP1, SGO2, SDCBP, COL13A1, ARHGAP11A, FXYD2, SAMD12, SULT1A2, CPAP, MMP9, RPL10A, EPB41L2, PAPSS2, UQCC3, COCH, ELN, COX8A, STYXL1, SELENBP1, CMTM8, SEPTIN6, SLC9A9, FRZB, FANCA, TESMIN, RASGRP4, CCNA2, PDLIM4, NTRK1, PRIM1, AMOTL1, RECK, ZNF423, STAT5A, WNT3, TTF2, FADS1, AMIGO2, CALML4, KCNE3, BORA, MKI67, RNASEH2A, SMIM24, SDCCAG8, ZNF70, HAUS1, PPFIA3, MAP3K20, RP1, ADAM20, LRRC32, COL9A3, FEN1, FREM2, TNFRSF1B, EMP2, RPS6KA1, ATP2A3, SELL, RAD54L, PAK1, SMC4, AHCYL1, H4C3, CMTM5, GSTA2, MYO7A, KDM1A, KLK1, JDP2, ENO3, H1-5, PAQR8, EIF3F, H3C11, TMEM37, CKS2, RPS10, DTX4, CCDC80, NEMP1, IFI16, ATCAY, PHYHD1, ANO4, SACK1D, TMSB15A, RPLP2, NOTCH3, ABI2, CDC25A, TMEM135, DCBLD1, H4C12, AEBP1, KEL, TMEM100, GAP43, H2AC6, CD248, LHX1, WDHD1, CXXC5, SAPCD2, NCAPG, CKS1B, FSHR, TGFBR3, ACSL3, IL18R1, NUP107, ADAMTS3, TAC1, GBP4, BMP10, ZEB2, NARS2, GFI1B, STYXL2, HIC2, PRR29, TMEM256, LRP1, RBM20, ZNF367, SRGAP2C, HMGB2, WDR86, COA1, GINS1, PAQR7, APOBEC3D, CKAP2L, NEIL3, ZNF724, PLPP7, CDC26, GATA2, ARMC12, OIT3, HAND1, APAF1, H2AJ, CERS6, SP9, RPSA, ACOT2, CGN, RELN, SULT1A1, CDCA5, ATP8B4, APOE, NT5M, RPL36A, AKAP19, GIPR, LSR, CYP1A1, MSI2, GNB4, TIAM1, SPDL1, LIFR, CTNNAL1, KCNC4, SPIN4, PCDH18, GRIN2D, NASP, C1orf226, SALL2, TFAP2A, PARPBP, H2BC8, UBE2T, KIF4A, MYO15B, H2BC10, TBC1D31, GPC3, SSC4D, ZIK1, AGER, BAIAP2, NCAPH, CYP2S1, ZNF93, XTBD1, PTGIS, ID2, KSR1, UHRF1, DTYMK, FILIP1L, ZNF730, NUSAP1, CFH, ARL6IP1
Column: mmc10.xlsx-ST9A-Unnamed_0; mmc10.xlsx-ST9A-ensembl_gene_id

Genes (1798): CIT, DLG5, GPR137C, NTRK1, LSM4, SRGAP2B, ZNF608, LRRC36, VPS36, RHOU, CDC26, CD300LG, SETD5, ZWILCH, GPR37, NCAPD3, CCDC150, ABCB7, H2BC18, ADAMTS13, CRABP2, GLI2, ADAMTS12, CENPK, CEBPD, KIF15, XRCC2, CORO1C, HAS2, MPHOSPH9, PLTP, GPR176, RPH3A, CNN1, ADGRE5, BAIAP2, APOBEC3F, IQGAP3, NDE1, ASAP3, PRDM8, SH3BP1, ZEB2, HIF3A, DERA, CD74, SAMSN1, MELK, NFXL1, STMN3, ATP2A3, SPOCK3, H2BC5, H3C6, SLC7A2, SV2A, ABCB4, TYMS, SPSB4, ID3, ZFPM1, RP1, MYCN, ZNF85, CPXM1, ACOT11, CERS4, TTF2, RNASEH2B, TIMELESS, BRME1, RTN2, CXXC4, CPAMD8, NLGN2, EPB41L5, STAB2, NTS, KL, TPD52L1, SLCO4C1, SNAI3, CRB2, GMPR, ECT2, H4C3, MCM5, TRAP1, BMPER, CHEK1, LIN9, FUT5, MSI2, GP1BA, ZMYM4, FSBP, PTPN13, JDP2, IGF2BP1, PYCR1, KLF4, HMGN3, DZIP1, RPL7, HAUS6, ZC3HAV1, PARD6B, CNTRL, SP9, SYNGAP1, LMNB1, MPP3, CRYBA4, HDDC2, LAMC3, OLFML3, STIL, RASL12, PAQR7, SHMT1, FAM222A, EVC2, THOC3, ART5, RDX, ORC6, COQ5, ATRNL1, ADAMTS3, LTBP4, APOBEC3D, APOE, GATA4, AKAP19, PRX, APOBR, ZNF850, AURKB, CTSV, SAPCD2, LPL, SLC9A9, PRCP, RAD51, PPM1M, KCNT2, C1RL, SEZ6L2, FCER1G, KLF10, ZNF681, RPSA, RPA1, ROBO1, SPDL1, FMOD, BLMH, EFNA2, CCDC194, H1-4, EME1, RPS16, CTBP2, SGO1, STAR, LPAR2, EFS, SPOCK2, PRKCZ, FAM20A, VAV1, GALNT17, TMEM92, ZNF430, LSR, ZNF714, KIF14, H2AX, COL26A1, ZNF607, COCH, CDKN2C, SORBS1, PCLAF, KLF11, TIAM2, TICRR, GPC6, FAM20C, CEP55, ZBTB8B, H2AC15, ACSS2, CR1L, TF, SLITRK6, IL13RA1, LIFR, SPON1, CDCA7, PDLIM1, PROB1, FOXH1, CCNE1, CENPO, GREB1, DUSP7, ARL15, SP6, PASK, BEX4, LRRC3, IMMP1L, MAGED4, HLA-DRB1, PLCD1, MCM3, ZNF134, IFITM1, KIF18B, DRC3, RPL26, COTL1, EFEMP2, NACAD, LIN28A, MBOAT1, P3H2, CCDC136, DOCK2, PPIH, RPL28, TBCCD1, MRPL14, NUSAP1, H2AC14, C9orf40, RAB34, SMYD4, ANLN, SPN, PLEKHA5, CDCA8, CDK2, ZNF66, TRIM17, NFKBIA, CD4, TUB, WDR76, NKD2, TMEM254, VRK1, SNX5, CRHBP, SMIM24, HMGB2, MATN3, ZNF483, CHST3, GCA, TEAD4, PKN3, EFNB3, PSD2, SMAGP, EPHB6, ZNF724, FIBCD1, CDC6, HAAO, INSRR, MEIS3, FUOM, PHYHD1, GCNT1, CACNA2D2, FEN1, SLC44A1, AVPR2, ATP5PO, NR6A1, PLCE1, SFRP5, PLD2, GIPR, HOPX, SLC25A18, COL4A6, HOMER1, GSTM1, BAIAP3, TCF20, ID2, NEIL3, CSRP2, MYO15B, RPS13, CENPV, RPL27A, H2AC17, MAGI3, GJA3, SKA3, MGAT3, MAD2L1, IL18R1, TRPV4, GLCCI1, SLC2A14, ENAH, CABYR, KIF7, AKR1C3, TFAP2A, C18orf54, TMPO, CARD10, ID1, H3C7, NPW, AARS2, EMP3, H2AC4, FAT1, FXYD6, RPS6KA1, KCNJ8, TESMIN, CDC25A, GPX7, EPHB4, H2BC21, RPL38, ABCA1, ZIC2, PTPRJ, TRIP13, PSMC3IP, LY6G6C, ELFN1, STRBP, RAB30, CNOT1, ZNF623, NUCKS1, QPRT, GSTA2, NOS3, PCYT1B, KLHL4, BAMBI, SKA1, LRRN2, L3MBTL1, LAG3, ARRB2, MPIG6B, SAP25, GNAL, FSHR, DSC2, TTK, MEX3A, RDH16, H3C15, FAM184A, SPECC1, GRM2, CD226, FREM1, FES, TUBD1, CEP72, ADRA2A, KDM1A, SULT1A1, SCUBE1, NFATC4, CTTNBP2, ANP32A, THSD8, ZNF496, IMPDH2, ZNF765, MLEC, APOBEC3G, ATAD2, HMCN2, HEPH, CALN1, MAGED4B, SLC7A8, PRRT2, WNT9B, ANO4, DSG2, NR1H3, GPC3, SEC23B, LIMS2, INS-IGF2, ZNF70, S100A13, KCNE3, BCL9, OIP5, COL13A1, PKP4, TCF19, DLG4, CFAP20DC, RPL18A, FST, MCU, RUNX1T1, CEMIP2, DTYMK, GCNT4, H2BC9, FGF11, CORO2A, PKMYT1, CTNNAL1, TYRO3, KEL, PPP2R5D, ASF1B, PRR29, TMEM185A, CCDC8, FBXL19, LDHB, XKR5, COL9A2, PGA5, FANCE, RNASE1, FRAS1, C4B, NEMP1, CPS1, CDCA4, DEPDC1, FXYD2, PLCB4, GRAP2, PTN, SLC18A2, CNTROB, E2F8, LRP1, IQGAP2, ZNF93, ALDOC, DPH5, PAICS, TNXB, GSTCD, MRAP2, ZNF589, SMTNL2, SDR9C7, VIPR2, WDR62, DZIP1L, TMEM37, TRAIP, AFAP1L2, BEND5, TMEM8B, IGDCC3, BIK, RPL7A, NEO1, NXN, CERS6, GATA2, COL4A5, TBXA2R, LRRC4C, UHRF1, MDK, ZNF467, NCKAP1L, PRRX2, SP5, MEST, KIF22, MYOZ2, CACNG8, PLIN3, HELLS, MCM8, SERHL2, SELE, PLS1, RAB31, FADS1, BUB1, MIS18BP1, BTG2, PCED1B, OBSCN, CSF1, ALG1L2, AUNIP, CDT1, EPB41L2, MKS1, USP1, BEX1, DSCAM, NAB2, PDGFRA, DAB1, MS4A3, GABRE, SIRAL2, MDFI, SULT1A2, SALL1, PTGES, IGLON5, SIX5, H4C8, BCL2L12, NCAPD2, CXCL5, APLNR, LSM2, KCNK5, SELP, MEIS1, KCP, ATP1B2, NEFH, TMTC2, PDE3B, LRRN4, FAM234B, ADGRL1, MEIS2, ZNF385C, H4C15, TESK2, CD24, ADD2, RFC4, ACP3, CKB, USHBP1, WEE1, KAT7, DDX25, TBX3, MTMR11, SGO2, MRPL52, PPP1R10, RHAG, RBMX, SSBP2, PRKCQ, FANCB, ZNF581, CASZ1, SSC5D, ZNF675, TEDC2, INSYN2B, GMPS, PRPF38A, ZNF486, ZNF451, RPA2, TUBB2B, PRKCB, SERINC5, ZAP70, CCNF, LPIN2, HVCN1, APEH, PSRC1, GBGT1, SLC6A6, SLC39A8, CDCA5, GTF3C5, C8orf88, CNTNAP2, OR52N1, PLXNC1, ZNF217, CREB3L4, FBN2, MCM4, BLM, NXF3, NLRC3, ARMCX2, KDM2B, ISYNA1, MYOCD, AKR1E2, MCHR1, ARC, COL1A1, MSI1, H3C4, KLHL6, SC5D, GPATCH2L, DTL, ITGB2, RPL35, ARL4D, BCORL1, CDC42BPG, FNBP1, PTTG1, PIK3R3, SPINK4, TOMM22, H4C6, FBXO5, EZH2, PTMS, NUP107, ASTN2, POLR1E, SMO, SNCAIP, RPS4X, SYTL1, SSBP3, SOX7, ZNF678, NPM3, ARMCX4, NCAPG2, CEP85, PPP1R35, MYB, ACP5, PLK4, ZNF462, CENPA, RPL5, DACT3, H4C14, SDCBP, FGFBP3, DOCK11, HSPD1, CECR2, COL6A1, ERBB4, ZMYM3, ZNF415, ADORA1, NTRK3, XPNPEP1, VANGL1, H4C4, CLEC11A, KCND1, ZNF273, PAGR1, HAPLN3, H2AC20, LYPD6B, ARHGEF25, ZC3H12B, FOXC1, RSPO4, CYP2S1, PLEKHA6, H2BC12, RPL35A, LNP1, SELENBP1, BRIP1, FBLN2, PAPSS2, OR52N5, HINT2, RELN, RAP1GAP2, UBE2C, RCOR1, OXER1, SRSF12, RTN4RL1, LSM11, ESPL1, CDH11, PHGDH, MYRF, RPS10-NUDT3, BCR, PIMREG, LRRC32, PABPC5, CD200, ASB9, TRABD2B, ADGRF4, GTSE1, PARPBP, SUV39H1, NCAPG, RECK, KCNMB4, SNRPD1, MARK4, SCG5, SNRNP25, PGLYRP4, IL21R, ADRB2, CALHM2, MAP3K6, H3C14, GATA6, CDKL1, IGF2, ZNF124, EBF4, ALPK2, OPLAH, MMP9, SLC5A3, ARHGAP33, VWA1, CDCA2, DSP, ZNF211, RADIL, SOX6, KNL1, CDC45, H2BC14, PRDX1, BRSK1, PLEKHA7, CCNI, COLEC12, CDC42EP1, LTBP1, SGCA, RPLP0, DNMT3B, ERBB2, NCAM1, SYNE2, DSN1, PI16, CCDC34, EOLA1, SREBF1, STX1B, GNG8, BRCA2, PXMP4, RPL34, ERI1, SLC7A3, RASA4B, C21orf58, ABI2, TROAP, DHFR, NIF3L1, RGS5, GPSM2, PTH1R, TNFRSF1B, CDC20, DTX3, C14orf93, TULP3, FBL, FANCG, PRR11, PRSS35, CDCA3, CNTN4, INAVA, CA2, CENPM, MALT1, C11orf21, AIF1, GLUL, RAB3B, IFI27, ADAMTS4, ADGRE2, RPS14, CX3CR1, ECH1, GPHN, CPAP, PDE4A, PIK3C2A, F2RL2, P2RX4, CFH, CHAF1A, STYXL1, MAP3K1, TGFBI, RBP1, CBX5, ARHGAP19, DBF4B, NUP205, RECQL4, ZNF519, COL16A1, EPHB3, LMCD1, DTX4, KCNA6, ALAS2, SLC2A9, PRELID2, GREB1L, CMTM5, TACC3, FLOT1, MSX2, UBE2T, FUT8, ARID2, CCDC169-SOHLH2, TRO, ZNF423, AUTS2, CHD4, PLXDC2, SLC2A4, CASTOR1, IRF2BPL, EMID1, FADS2, RPS27A, KCNK6, SERPINF1, ATP8B3, TCIM, H2AJ, ADAMTSL2, PRICKLE2, APOC1, RCBTB2, TRAF2, SEMA6A, BORA, PROCA1, PBK, TMEM88, KIAA1958, SRGAP2C, PTGDS, LYL1, RPLP2, CLEC1B, TNR, AMOTL1, RCOR2, ZNF331, DCAF15, CSF3R, HAUS1, PYGL, KCNH7, MRPL11, TEK, PIF1, SCUBE3, LIN28B, PER2, BST2, MTURN, CENPP, CGRRF1, CSRNP3, RASGEF1A, FBLN1, STK39, SIMC1, DDR1, CCDC3, FIGNL2, RAD21, KIF26B, IFI16, PCOLCE2, SERPING1, CYP1A1, SOCS3, KCNC4, MYBL2, RHOA, ADAMTSL4, FER, LEF1, S1PR3, PCDH15, SOX5, CDC14B, SASS6, EML4, CYP1B1, SARDH, PRTG, NAGA, E2F1, GAP43, ILF2, H2AC8, AMIGO2, XTBD1, CHTF18, FSTL1, PLSCR4, SHF, NUDT21, CLCNKA, MTSS2, L1TD1, ATAD5, DNASE1, TMSB15A, BCAR3, CNTNAP5, TMBIM1, PHLPP1, RPL29, CENPH, ATP5MC2, CHSY1, RPL9, ACRBP, SPEG, RHOBTB3, CXXC5, MCM10, SYT7, ZNF257, VANGL2, RPL36A, SNRPD2, KRT8, FOXRED2, H2AC21, FGFR3, IGFBP4, SMAD9, TGFBR3, SYNGR4, RBM20, PCDH18, ZMYND8, KIFC1, GPR19, PSTPIP2, FREM2, MPLKIP, ELOVL6, CD164L2, SALL2, NAALAD2, MPP2, ACKR5, MTFP1, NIPSNAP1, ERBB3, ZNF318, RPL15, RPL18, ADAMTS1, FAM162B, AEBP1, RPS27, LIN7A, POU2F1, HASPIN, SORD, KIF13A, RRM2, FGFR2, H4C9, RARG, H1-5, NARS2, AKT2, ESCO2, VDAC2, NHSL2, IL17RC, SHCBP1, ELK3, ORMDL3, SELENOP, TSPAN13, TRIM5, RASGEF1B, FOXA3, WNT3, TPCN1, OIT3, XRCC3, LIG1, RTTN, PML, TLCD2, PINX1, DEPDC1B, POLA2, TRAPPC6A, KSR1, ISM1, HPS3, DGKB, NAV2, KCNK17, SMCO4, CHAF1B, MYOZ3, BIRC5, GRIK5, PGGHG, DNAJB5, PLCXD1, H3C8, GGH, SIGLEC9, CCDC14, NYAP1, FAT3, FCN3, HACD4, EHD3, DPPA4, ZCCHC3, NOVA1, CMTM8, TMEM74B, ROR2, EFHC2, CDKN1C, PPIF, TRIM6, TOX2, GALNT8, KCNH6, RAD51B, GFPT2, ASPM, PTGIS, UGT3A2, HMMR, CCDC183, ACTC1, LINGO2, KCNG1, IPO5, DOCK7, H4C12, C1QBP, MRC1, PPFIA3, CGN, KIF11, POLQ, GPR20, BARD1, ZNF732, RPL27, WFIKKN1, PLCB2, NOTCH2, SEPTIN6, KIF20A, CBS, BTK, ACVR2B, BMP10, SMAD7, H2BC11, CYGB, FAAP24, SPAG5, COL5A2, KNSTRN, EPS15, MCM6, MS4A4A, JPH4, GJC1, DCP2, H3C1, CALML4, RPL4, MND1, GNAI1, RAPGEFL1, KLK1, RPS2, CCNB1IP1, ELOVL2, ARHGAP11B, KLF2, H2AC11, AMOT, ARID3A, ACSL3, PCSK9, TACR1, LPCAT3, GRAMD4, ACOT2, H2AC6, GYPE, MAD2L2, WDHD1, IGFBP5, CEP128, TAC3, H2AC7, AS3MT, ABI3, PRKCG, ALDH6A1, SAMD12, PHF20, HLA-DPB1, NEMP2, CNTNAP1, STEAP3, PAK1, PDE2A, LIMD2, MPL, ADORA2A, G2E3, UBE2S, RAD51AP1, GPR83, PLEKHB1, TNFRSF11A, CKS2, RNF26, CDC25B, LRRC4B, CELSR3, RPL41, RPS3A, TONSL, UNC119B, SLC1A5, PACSIN3, KRT19, CENPU, TNNT1, MYO1F, HMCN1, SLC25A5, FHL1, EMP2, MARCHF11, PLEKHA4, ACSS3, GFI1, HIP1, MAP3K20, NPR2, FNDC11, ATCAY, TPX2, OTX2, C2CD2, HIC2, H3-3A, SLC29A2, RIMS3, CCNB2, AZU1, DNASE2, COLEC10, GAL3ST4, ATP8B4, LRP11, ZNF518B, SATB2, TIAM1, KIF2C, C20orf203, INCENP, SLC32A1, SOST, H3-3B, COA1, CENPE, CRYBB1, SULT1A3, ITLN2, MYO3B, CACNA1B, TOPBP1, TNC, POLE2, CACHD1, NRG1, HAND2, NYNRIN, RPS24, ETV6, CARD11, ANKRD33B, DYRK4, GPSM3, H4C2, TRIM6-TRIM34, LRP5, PIANP, UCP2, P2RX1, HS3ST3A1, SLC19A3, MARS2, SIPA1, PHC1, HNRNPA1, NT5M, LAMA1, MN1, GJA5, BRCA1, NKD1, RPH3AL, TOP2A, MCF2L2, HEY2, ALDH9A1, RFPL1, PIP4K2A, PRICKLE1, POLE, SLC50A1, SRC, CENPI, C12orf75, DLGAP5, TFPI, C5AR2, MYLK3, IRF2BP2, H2AC13, L1CAM, MSH6, ELN, ZNF853, LTK, SPIN4, PLEKHH2, GINS4, KLF8, SAMD1, SELL, STK26, SLC25A3, FZD2, ZNF730, SINHCAF, ANP32B, PKDCC, KPNA2, ADCY7, PRIM1, SCD, CACNG6, CRYM, AVPR1A, NSD2, PFDN2, LITAF, ZNF761, PDPN, EIF3F, UNC5CL, LMTK3, ADORA2B, TCF7L2, ADAMTS2, P2RY1, AGER, MRPS31, ACY1, SCARA3, RCC1, LFNG, CKS1B, RHOB, SESN3, RACGAP1, PBX4, PPP1R14A, TAC1, EMX1, ROBO2, ZNF813, RASGRP2, FBXO17, ZWINT, SMTNL1, TMEM69, H2BC15, RNASEH2A, ECM1, EPPK1, ANKS1A, CEP44, IL10RA, PGA3, CLSPN, H3C12, FHAD1, PRDM16, AGBL5, NUP43, HLA-DQB1, UBL7, CTNNA2, PGAM1, SMAD6, ABCC4, MAFB, SVEP1, BMPR1A, PLEKHG6, ART4, ALG10B, ZIK1, BRINP1, ADAMTS10, SERPINB9, TENT5B, C1orf226, LPAR5, FAHD2A, CLDN7, ANK3, COX8A, RPL21, PCDHB15, MADD, SMOX, KIF4A, KIF20B, PAK4, AHCYL1, PRSS16, MRC2, NDRG2, H4C1, CDK5RAP2, FRZB, POLD1, ULBP1, H3C11, EPB41L3, RNFT2, ARL6IP1, MASP1, HSPA2, ORAI1, EIF3L, EXO1, MACROH2A2, GPRC5C, FILIP1L, ARHGAP9, RFC3, PWWP2B, NUDT1, FAXDC2, RPS25, AGO4, NHLH2, FGF10, VAMP8, PDLIM4, COL3A1, PCNX1, CAPN12, CA14, KIF26A, HSD17B14, ADAM20, CEP78, EMCN, LAPTM4B, SALL3, AIF1L, APOBEC3B, LRP4, SSRP1, TMEM169, C1GALT1, CYB5R2, GALM, TXNIP, COL6A6, UBASH3B, RFWD3, TRIM71, SCN5A, WDR86, RMI2, PELI2, GNB4, ZC3H6, MFNG, RAVER2, EHHADH, DYRK2, HROB, ARHGAP11A, SFRP1, IQSEC3, TMEM125, TM6SF2, LURAP1, EBI3, RPL11, SUFU, ST8SIA6, ADCY3, MMP23B, LONRF3, ZGRF1, GAD1, SELPLG, CCT4, PLVAP, ARHGEF39, ADRB3, CFP, BMP4, TMEM135, HMGA1, ITGA10, ASIC4, RPS7, HSPA12B, PCBP4, PPP1CC, GINS1, PLIN4, CCL3L3, KNTC1, SDK2, LRFN5, MTBP, CCDC80, RPL3, CYP27C1, ZNF90, THY1, ANPEP, ZNF367, ADSS1, DIO3, TNIK, CCDC18, FANCI, GINS2, H3C13, FAM110B, CKAP2, LOXL3, MDGA1, NAB1, RPL10A, RPL13A, DIAPH3, H4C11, ZCCHC24, MELTF, VPS37D, SLC2A3, ZNF641, TMEM200B, XIRP1, PHLDB3, C17orf113, GALNT14, SMC2, MCM2, NCAPH, CARHSP1, CCHCR1, CD44, KDR, L2HGDH, PAN2, HMBOX1, STOM, NOS1AP, DENND4B, PLPP7, CRK, IGSF3, TAF9B, H2BC17, SNX27, PGA4, TRAF4, SPINT2, DDIAS, VDAC1, LMNB2, CELSR1, STAT5A, CACNG7, PARP1, CDCP2, MAF, SMC4, FUT1, COL11A1, GSDMB, SPINK5, TPM2, SNRNP40, TXNDC16, PLEKHG3, CCDC69, FLRT3, FANCD2, JAK3, RNF157, ZNF778, DNAJC9, PARD3, COL6A3, AMHR2, RRM1, CD53, S100A4, RIPOR2, ATP5F1C, CCDC134, PAQR8, PABPC4L, PLPPR5, UNC13C, H1-3, CDC25C, FZD7, TRH, RAD54L, SGK1, HADH, MAZ, TVP23A, DLL1, MIS18A, SPINT1, TEAD3, H3C10, MYCBPAP, STK33, HUNK, PTPRG, PRC1, KIF23, VCAN, STRA6, NASP, FGD1, RAB8B, SDCCAG8, PTH2, SULT1A4, COL1A2, GATA5, SALL4, CPED1, KLF1, COQ3, RCAN3, ANKRD26, WFDC2, PLK1, TAL1, NGEF, POLA1, RTKN2, H2AC12, CENPW, NUF2, CLDN6, ERF, YAP1, PDE10A, SRGAP1, RPL39L, BCAS4, GSTO1, HAND1, MAP3K4, RPS3, TBX20, H4C5, NDC1, UXT, H2AC16, EVA1B, TBC1D31, EIF2S3B, DCBLD1, CDK1, ARHGAP40, CDKN3, SEMA6D, CD79B, WIPF3, CSPG4, TET1, GHDC, ACSF2, ADGRB3, MMS22L, MGME1, RHOG, PAK3, RASL10A, MRPL45, FLI1, TK1, FANCA, CDC42EP4, LGALS9, ERCC2, SBSPON, CCNB1, GFI1B, CHN1, ORC1, FXYD6-FXYD2, MYO3A, SCARB1, RPL36A-HNRNPH2, GRIN2D, TRPS1, SEC14L2, HJURP, TSC22D3, PTPRD, SUMO2, APAF1, NRP2, TENM3, GSTZ1, NRG3, HAPLN1, ARMC12, S100Z, NFAM1, IFITM3, CDH24, KDM7A, CDC7, ST6GAL1, SEMA3A, GSE1, LINGO1, USP44, PDE7A, EGF, CTNNBL1, NFATC1, RPS10, GYPB, SLCO2A1, LRP2, HMGN2, ARHGAP28, VASN, SPC25, MMD, CLIC6, ADGRA2, ZNF286A, BLACAT1, SPC24, RASGRP4, ITGA8, TMEM220, GPC2, POC1A, NKX2-5, FOXM1, SACK1D, ADAMTS15, IRX5, RUNX1, MOB3B, SSC4D, PTPRS, ROBO3, SLC6A16, TMEM256, ICAM5, SEMA3G, MKI67, TMEM100, SNRPA, SNX25, CKAP2L, IMPA2, SOX12, ZNF560, NOTCH3, GEMIN6, CDK14, KIF24, SYNPO, KIF18A, CAND2, LHX1, ENO3, CCNA2, SLC2A13, MYO7A, NDC80, COL9A3, PCSK4, RPL24, ARID3B, SLC14A1, AURKA, ITGA9, HABP4, ZNF726, STK24, MAPK6, TEAD2, LONRF1, ITGA7, LSM6, H1-2, NUP37, CCNG2, NGFR, LDB2, UBQLNL, ZBTB39, H2BC13, PARVG, CALM3, TRIM58, NET1, TMEM108, C1QTNF6, MVB12A, PTPN6, ERVH48-1, BUB1B, TENM4, DEF6, GBP4, GABBR1, ZNF672, CENPF, RCCD1, SNCA, UQCC3, RASL10B, GOLPH3, NEK2, CCDC141, CD248, REXO4, SATB1, PCDH7, NIT1, SNAI1, RAB33A, OGDHL, LRRC75B, SLC16A10
Column: mmc10.xlsx-ST9A-hgnc_symbol

Paper: PMC12546991 (part 3 of 6)
